Gene lists read by software from the paper's tables and supplementary files (Rummagene). Names were converted to human gene symbols, whatever the organism studied; row order is not kept.

Genes (19): PLOD2, TENT5A, PLS3, CREB3L1, MBTPS2, CCDC134, FKBP10, SP7, IFITM5, PHLDB1, WNT1, SEC24D, KDELR2, TMEM38B, SERPINF1, BMP1, LRP5, MESD, SERPINH1
Column: cs-139-24-CS20255642.nxml-Table_1-Gene

Paper: PMC12794382
